Paper: PMC12444183
Source: Rummagene, which extracts columns of genes from supplementary tables. Genes are given as human symbols even where the study used another organism, and not in the table's order.

Column: mmc1.pdf-0-Unnamed_0
Genes (22): ACAA1, ACAA2, ACADL, ACADM, ACADS, ACADSB, ACADVL, ACAT1, ACAT2, ACOX1, ACOX3, ACSBG1, ACSBG2, ACSL1, ACSL3, ACSL4, ACSL5, ACSL6, ADH1A, ADH1B, ADH1C, ADH4

Column: mmc1.pdf-0-FAD
Genes (22): ADH5, ADH6, ADH7, ALDH1B1, ALDH2, ALDH3A2, ALDH7A1, ALDH9A1, CPT1A, CPT1B, CPT1C, CPT2, CYP4A11, CYP4A22, ECHS1, ECI1, ECI2, EHHADH, GCDH, HADH, HADHA, HADHB

Column: mmc1.pdf-0-FAS
Genes (14): ACACA, ACACB, ACSBG1, ACSBG2, ACSL1, ACSL3, ACSL4, ACSL5, ACSL6, CD36, FASN, MCAT, OLAH, OXSM

Column: mmc1.pdf-0-FAE
Genes (22): ACAA2, ACOT1, ACOT2, ACOT4, ACOT7, ECHS1, ELOVL1, ELOVL2, ELOVL3, ELOVL4, ELOVL5, ELOVL6, ELOVL7, HACD1, HACD3, HADH, HADHA, HADHB, HSD17B12, MECR, PPT1, PPT2

Column: mmc1.pdf-0-cholesterol
Genes (22): ACAT1, ACAT2, CYP51A1, DHCR24, DHCR7, EBP, FDFT1, FDPS, GGPS1, HMGCR, HMGCS1, HMGCS2, HSD17B7, IDI1, IDI2, LBR, LSS, MSMO1, MVD, MVK, NSDHL, PMVK

Column: mmc1.pdf-1-CD4
Genes (8): CD8A, FASLG, GNLY, GZMB, IFNG, IL10, IL11, IL12A

Column: mmc1.pdf-1-IL1RN
Genes (7): IL2, IL31, IL4, PRF1, TBX21, TGFB1, TNF
